Gene lists read by software from the paper's tables and supplementary files (Rummagene). Names were converted to human gene symbols, whatever the organism studied; row order is not kept.

Genes (5): CMKLR1 PPIA RARRES2 SDHA UXT
Column: 12958_2019_Article_467.nxml--Gene_name
Caption: After the RT, cDNAs were diluted **1**  List of oligonucleotide primer sequencesUXTSDHAPPIARARRES2CMKLR1

Paper: PMC6380063
